Source: Rummagene, which extracts columns of genes from supplementary tables. Genes are given as human symbols even where the study used another organism, and not in the table's order.

Genes (39): CDKN1A, CCNE2, CCNH, PKMYT1, CDKN1B, CDC25A, ORC2, E2F1, CCNE1, ORC1, CDK2, CCNB1, CDK6, PCNA, CCNA2, CDKN2C, CDK7, SKP2, MCM3, HDAC1, CDK4, RBL1, CDC7, CCND1, E2F2, RB1, CDKN2B, E2F3, MCM4, CCNA1, MCM6, CDKN2A, ORC6, MCM5, CCND2, MCM2, MCM7, CDC6, CCND3
Column: ECAM2014-121276.pdf-1-Symbol

Paper: PMC3910463
